Paper: PMC13717404
Gene lists read by software from the paper's tables and supplementary files (Rummagene). Names were converted to human gene symbols, whatever the organism studied; row order is not kept.

Column: v1.xml-Table_1-Gene
Genes (16): ACTB AGRP CD36 CPT1A FAM237A FAM237B FAS GAL GNRH1 LPL NPY PNPLA2 POMC SCD SLC27A1 SLC2A2
